Paper: PMC11134584
Source: Rummagene, which extracts columns of genes from supplementary tables. Genes are given as human symbols even where the study used another organism, and not in the table's order.

Column: ijmsv21p1213.nxml-Table_2-Gene
Genes (24): MACC1 PLA2G4A NELL2 DIPK1B NOTCH2NLC PIGT MANF CHD9 BDH1 PIN4 PEX39 PYGB NKAIN1 USH1G DZIP1 HECTD2 NLRP6 MON1A WEE2 HSD17B1 SRSF6 STX2 MPDZ B3GNT3
